Paper: PMC12303709
Gene lists read by software from the paper's tables and supplementary files (Rummagene). Names were converted to human gene symbols, whatever the organism studied; row order is not kept.

Column: cevr-14-210-s001.xls-cevr-14-210-s001-Supplementary_Table_1_Differential_gene_expression_analysis_D0_vs_D31
Genes (335): AANAT ACOD1 ACTA2 AFF1 AIM2 AK4 ANKRD22 ANXA3 APOL1 APOL2 APOL3 APOL4 APOL6 ARHGEF28 ARK2C ASPHD2 ASPRV1 ATF3 ATF5 ATP1B2 BATF2 BCL2L14 BCL3 BMAL2 BMX BNC2 BNIP5 BST2 C11orf91 C1QB C1QC C2 C4BPA CACNA1E CALHM6 CAPNS2 CASP4 CASP5 CASP7 CCDC194 CCL2 CCRL2 CD1E CD274 CD300LD CD59 CDHR5 CDNF CEACAM1 CENPK CETP CFAP97D1 CFB CIMAP1B CIMAP2 CLEC6A CLEC9A CMPK2 CNDP2 COLGALT2 CORIN COXFA4L3 CRB2 CXCL10 CXCL11 CXCL16 CXCL9 CYBB CYP2E1 CYREN DAPP1 DDX60 DDX60L DENND1A DGKK DHRS12 DHRS9 DOCK4 DRC4 DRC8 DTHD1 DTX3L DYNLT1 EFNA5 EGR2 EGR3 ENPP5 EPSTI1 ERLIN1 ETV7 EXOC3L1 FAM241A FAP FAS FBXO39 FBXO6 FCGR1A FFAR2 FFAR3 FGF13 FGFBP2 FHDC1 FLVCR2 FRMD3 G0S2 GADD45B GADD45G GAS6 GBP1 GBP2 GBP3 GBP4 GBP5 GBP6 GBP7 GCH1 GFPT2 GK GK3 GPR84 GRAMD1B GRIN3A GRINA GSDMC H1-6 H2AC18 H2AC19 H2AC20 H2BC18 H4C5 H4C8 HCAR1 HCAR2 HCAR3 HELZ2 HERC5 HOPX HTR3B ICAM1 IDO1 IDO2 IFI16 IFI30 IFI35 IFI44 IFI44L IFI6 IFIH1 IFIT2 IFIT3 IFITM1 IFITM3 IFT56 IGF2BP3 IGSF10 IL15RA IL27 IL31RA IRAK2 IRF1 IRF7 ISG15 JAK2 KCNE5 KCNJ10 KCNJ15 KCNJ2 KIAA0040 KLF5 KLRC1 KLRC2 KLRC3 KLRC4 KLRF1 KREMEN1 KRT2 KRT73 LACTB LAMP3 LAP3 LDB2 LGALS3BP LGR6 LHFPL2 LIM2 LIMK2 LINGO2 LIPM LPCAT2 LRRC43 LRRK2 LYPD5 MAB21L3 MAFF MDK MED12L MFSD6L MLKL MSR1 MSRB2 MT2A MUC1 MYOF MYOM2 NCF1 NECTIN2 NGFR NMI NMUR1 NOD2 NPC2 NRCAM NRN1 NSG2 NUAK1 NUB1 NUCB1 OAS1 OAS2 OAS3 OASL P2RY14 PADI6 PARP10 PARP14 PARP9 PCDH1 PDCD1LG2 PGA3 PGA4 PGA5 PKIB PLAAT4 PLAUR PLEK PLSCR1 PLSCR2 PML POLB PRKN PRRG4 PRSS23 PSMB10 PSMB9 PSME1 PSME2 PSTPIP2 PXT1 RAB20 RALB RBCK1 RCVRN RGS1 RHBDF2 RIGI RIPK2 RMI2 RNF213 RPH3A RSAD2 RTP4 RTP5 RUFY4 SAMD4A SAMD9L SBNO2 SCARF1 SCO2 SDC3 SECTM1 SEPTIN4 SERPING1 SFRP5 SH2D1B SHOC1 SIPA1L1 SLAMF8 SLC1A7 SLC26A8 SLC6A12 SMCO4 SMTNL1 SNX10 SOCS1 SOCS3 SOD2 SORT1 SPATS2L SQOR STAT1 STAT2 STK3 STX11 SUCNR1 SYNPO2 TAP1 TAP2 TBC1D30 TCN2 TFEC TGM2 TIFA TIMM10 TMEM140 TMEM150B TMEM252 TMEM268 TMT1B TNFAIP2 TNFAIP6 TNFSF10 TNFSF13B TNR TRAFD1 TRANK1 TRIM21 TRIM22 TRIM6 TRPV4 TYMP UBE2L6 UNC45B VAMP5 VIT VPS9D1 VSIG10 WARS1 WDFY1 XAF1 XCR1 XRN1 ZDHHC19 ZMYND15 ZNF438 ZNFX1

Column: cevr-14-210-s003.xls-cevr-14-210-s003-Supplementary_Table_3_Differential_gene_expression_analysis_D31_vs_D37
Genes (481): AANAT ABCB9 ACOD1 ACSL4 ACTA2 ADAMTS1 ADGRE5 ADGRG1 AFF1 AIM2 AK4 ALDH1A1 ALPK1 ANKRD22 ANXA3 AP5B1 APOBEC3A APOL1 APOL2 APOL3 APOL4 APOL6 ARHGEF25 ARHGEF28 ARK2C ASPHD2 ASPRV1 ATF3 ATG3 ATP1B2 BATF2 BAZ1A BCL2L14 BCL3 BCL6 BHLHA15 BMX BNC2 BNIP5 BOK BST2 C11orf91 C1QA C1QB C1QC C1orf21 C2 C4BPA CACNA1E CALCOCO2 CALHM6 CAPNS2 CARD16 CASP1 CASP4 CASP5 CASP7 CAV1 CCL2 CCR1 CCRL2 CD274 CD300LD CD59 CDC42EP2 CDCP1 CDHR1 CDHR5 CDNF CEACAM1 CERCAM CES1 CETP CFAP58 CFAP97D1 CFAP97D2 CFB CHMP5 CHPF CHRNB2 CIMAP1B CIMAP2 CLDND2 CLEC6A CLEC9A CLIC3 CMPK2 CNDP2 COL13A1 COLGALT2 CORIN COXFA4L3 CPNE7 CPXM1 CRB2 CREG1 CSF2RB CTSL CXCL10 CXCL11 CXCL16 CXCL9 CYBB CYREN DAPP1 DDR2 DDX60 DDX60L DENND1A DENND2B DEPDC1 DERL3 DGKK DHRS12 DHRS9 DLG5 DNAH17 DNAJC25-GNG10 DOCK4 DRAM1 DRC4 DRC8 DTHD1 DTX3L DUSP3 DYNLT1 DYSF EBF4 EFNA5 EGR2 EGR3 EIF2AK2 ENAM ENPP5 EPB41L3 EPSTI1 ERBB2 ERLIN1 ETV7 EXOC3L1 FAM177B FAM241A FAS FBXO39 FBXO6 FCGR1A FFAR2 FFAR3 FGF13 FGFBP2 FGL2 FHDC1 FLVCR2 FOLR2 FRMD3 FZD4 G0S2 GADD45B GBP1 GBP2 GBP3 GBP4 GBP5 GBP6 GBP7 GCH1 GIPR GK GK3 GLB1L2 GLDC GNB4 GNG10 GNLY GNS GPR42 GPR84 GPRC5D GRAMD1B GRIK4 GRIN3A GSDMC H1-6 H2AC18 H2AC19 H2BC18 H2BC4 H4C4 H4C5 H4C8 HCAR1 HCAR2 HCAR3 HEATR9 HELZ2 HERC5 HLX HOPX HORMAD1 HSPA6 HTR3B ICAM1 IDO1 IDO2 IFI16 IFI30 IFI35 IFI44 IFI44L IFI6 IFIH1 IFIT1 IFIT2 IFIT3 IFIT5 IFITM1 IFITM3 IFT56 IGFLR1 IGL IGLL5 IGSF10 IGSF6 IL15RA IL1B IL27 IL31RA IRF1 IRF7 IRF9 ISG15 ISG20 JAK2 JCHAIN KCNE5 KCNJ10 KCNJ15 KCNJ2 KCNN3 KIAA0040 KIF19 KIR2DL1 KIR2DL3 KIR2DS4 KIR3DL2 KLF5 KLHL14 KLRC1 KLRC2 KLRC3 KLRC4 KLRD1 KLRF1 KPTN KREMEN1 KRT2 KRT72 KRT73 LACTB LAMP3 LAP3 LDB2 LGALS3BP LGR6 LHFPL2 LIM2 LIMK2 LINGO2 LIPM LOC102723407 LOC102724971 LOC107983983 LOC112267968 LOC400499 LPCAT2 LRFN2 LRRK2 LY96 LYPD5 MAB21L3 MAFB MAFF MARCO MDK MED12L MEFV MFSD6L MICB MIXL1 MLKL MMP23B MOV10 MRPL44 MSR1 MSRB1 MSRB2 MT2A MUC1 MVP MX1 MYOF MZB1 NCAM1 NCF1 NCR1 NECTIN2 NGFR NINL NMI NMUR1 NOD2 NPC2 NRCAM NRN1 NSG2 NUAK1 NUB1 NUCB1 OAS1 OAS2 OAS3 OASL OR4F16 P2RX7 P2RY14 PARP10 PARP14 PARP9 PCDH1 PDCD1LG2 PDE4B PDGFD PIK3AP1 PLA2G2C PLA2G7 PLAAT4 PLAUR PLEK PLSCR1 PLSCR2 PLSCR4 PML PODN POLB PPP1R9A PRKN PRLR PRRG4 PRSS23 PSMB10 PSMB8 PSMB9 PSME1 PSME2 PSTPIP2 PTGDR PXT1 RAB20 RAB39A RALB RBCK1 RCVRN RERE RGS1 RGS9 RHBDF2 RIGI RIPK2 RMI2 RNF213 RPH3A RSAD2 RTP4 RTP5 RUFY4 S1PR5 SAMD4A SAMD9L SAT1 SBNO2 SCARF1 SCO2 SDC1 SDC3 SECTM1 SELL SEPTIN4 SERPING1 SERPINI2 SFRP5 SH2D1B SHOC1 SIGLEC1 SIPA1L1 SIPA1L2 SLAMF8 SLC16A14 SLC1A3 SLC1A7 SLC22A4 SLC26A8 SLC31A2 SLC44A5 SLC6A12 SMCO4 SMPDL3B SMTNL1 SNX10 SOCS1 SOCS3 SOD2 SORT1 SP110 SPATS2L SPON2 SQOR STAT1 STAT2 STK3 STX11 SUCNR1 SYNDIG1L SYNPO2 TAP1 TAP2 TBC1D30 TCN2 TDRD7 TFEC TGM2 TIFA TIMM10 TLR8 TMEM140 TMEM150B TMEM252 TMEM268 TMEM272 TMT1B TNFAIP2 TNFAIP6 TNFRSF17 TNFSF10 TNFSF13B TRAFD1 TRANK1 TRIM21 TRIM22 TRIM5 TRIM6 TRPV3 TRPV4 TSHR TXNDC5 TYMP UBE2L6 UBQLNL UCHL1 UGT2B17 UNC45B VAMP5 VCPIP1 VIT VPS9D1 VSIG10 WARS1 WDFY1 WDR86 XAF1 XCR1 XRN1 ZBP1 ZCCHC2 ZDHHC19 ZMAT4 ZMYND15 ZNF200 ZNF215 ZNF267 ZNF438 ZNFX1
